Paper: PMC3326571
Gene lists read by software from the paper's tables and supplementary files (Rummagene). Names were converted to human gene symbols, whatever the organism studied; row order is not kept.

Column: bcr3075-S4.XLS-Sheet_1-Unnamed_8
Caption: 218 primary HER2-amplified tumors profiled by high-density SNP or oligonucleotide aCGH identified 80 regions (3**4**)  Additional file 4Recurrent GISTIC regions in HER2-amplified breast cancer. An Excel table presenting GISTIC regions that overlaps with a previous study of 200 HER2-amplified cases analyzed by BAC aCGH  Click here for file
Genes (16): DDX52 SIPA1L3 ZNF217 NUFIP2 NBR1 ERBB2 MYO1D TFDP1 RSF1 PCTP VMP1 ZNF652 BIN3 SLC20A2 MYC PDSS2

Column: bcr3075-S4.XLS-Sheet_1-Unnamed_9
Genes (13): SIPA1L3 KLHL5 ZNF652 ZNF217 PCTP ERBB2 MYO1D VMP1 SLC9D1 ZNF703 ANO1 NBR1 GRB2
